Gene lists read by software from the paper's tables and supplementary files (Rummagene). Names were converted to human gene symbols, whatever the organism studied; row order is not kept.

Genes (21): ADAMTSL3 APC ATP8A2 CCDC9 CHD5 COL6A6 DCDC1 DCLK1 FADS3 FBXL7 HMCN1 KRTAP10-10 LRRC7 NOTCH3 PCDHGA5 PTPRT SPART TCHH TDRD6 TRO USH2A
Column: 8588164.f1.docx-4-Table_S3_Genes_with_significantly_different_mutation_rates_between_the_immune_subtypes_of_MSI-L_MSS_COAD_in_TCGA-COAD; 8588164.f1.docx-4-Table_S3_Genes_with_significantly_different_mutation_rates_between_the_immune_subtypes_of_MSI-L_MSS_COAD_in_TCGA-COAD_5
Caption: Table S1: a summary of the datasets analyzed. Table S2: the gene sets representing immune cells, pathways, and biological processes. Table S3: genes with significantly different mutation rates between the immune subtypes of MSI-L/MSS COAD in TCGA-COAD. Table S4: 93 proteins differentially expressed between IM-H and IM-L in TCGA-COAD  Click here for additional data file

Genes (29): ABCA7 ADAMTS1 ADGRA2 ATXN1 CUBN CYP2A7 FIGNL2 FREM2 GPRIN2 GRIN3B HELZ2 KIF26A KLHL30 LAMA5 MYH8 NOTCH3 PCDHAC2 POLRMT PPM1E PRSS36 RECQL4 SCARF2 SIPA1L3 SPHK1 TMEM131 TMEM184A UBXN11 ZAR1L ZNF707
Column: 8588164.f1.docx-4-Table_S3_Genes_with_significantly_different_mutation_rates_between_the_immune_subtypes_of_MSI-L_MSS_COAD_in_TCGA-COAD_7

Paper: PMC9033404
